Gene lists read by software from the paper's tables and supplementary files (Rummagene). Names were converted to human gene symbols, whatever the organism studied; row order is not kept.

Genes (20): AKT1 ANXA1 ATM CDK2 CDK7 CDK9 DNMT3A FPR1 GABRB2 HIF1A IMPDH1 KRAS MAPK14 NAMPT PAK1 PLK1 PRKCE PTPN2 RET TGFBR1
Column: 41598_2025_88825_MOESM1_ESM.pdf-2-Unnamed_0

Paper: PMC11811211
